Paper: PMC12326134
Source: Rummagene, which extracts columns of genes from supplementary tables. Genes are given as human symbols even where the study used another organism, and not in the table's order.

Column: Table2.xlsx-SGEC_1-Target
Genes (9): CXCL10, EIF2AK2, GAPDH, IL10, IL13, IL6, NFKB1, OAS1, TNFAIP3

Column: Table2.xlsx-SGEC_1-Target_1; Table2.xlsx-Jurkat_1-Target_1
Genes (5): CXCL10, EIF2AK2, IL6, NFKB1, TNFAIP3

Column: Table2.xlsx-SGEC_2-Target_1; Table2.xlsx-Jurakt_2-Target_1
Genes (6): GAPDH, IL10, IL13, IL4, IRF1, OAS1

Column: Table2.xlsx-Jurkat_1-Target
Genes (6): CXCL10, EIF2AK2, GAPDH, IL6, NFKB1, TNFAIP3

Column: Table2.xlsx-Jurakt_2-Target
Genes (5): GAPDH, IL10, IL13, IL4, OAS1
